Paper: PMC7781639
Source: Rummagene, which extracts columns of genes from supplementary tables. Genes are given as human symbols even where the study used another organism, and not in the table's order.

Column: KGMI_13_1854642.nxml--Rat_genes
Caption: The sequences of the sense and antisense primers used for amplification are listed in **Table 1**  Rat primers used for real-time RT-PCRTNF-αIL-1βIL-6TLR2TLR4Tjp1OclnCldn4HMGB1THGAPDH
Genes (6): TLR4 TLR2 IL6 GAPDH HMGB1 TH
